Paper: PMC13634562
Source: Rummagene, which extracts columns of genes from supplementary tables. Genes are given as human symbols even where the study used another organism, and not in the table's order.

Column: mmc3.docx-1-stepAIC_backward
Genes (7): ETS2, CXCL2, SELENOP, SLC12A2, S100P, LGALS2, TIMP1

Column: mmc3.docx-2-Unnamed_0
Genes (6): ETS2, S100P, SELENOP, CXCL2, LGALS2, TIMP1
